Paper: PMC12831005
Gene lists read by software from the paper's tables and supplementary files (Rummagene). Names were converted to human gene symbols, whatever the organism studied; row order is not kept.

Column: 41598_2025_Article_32856.nxml-Table_1-Targets
Genes (10): AMD1 CHEK1 ESRRG GM2A ITGAL MCL1 MIF NR3C2 PNP SULT1E1

Column: 41598_2025_Article_32856.nxml-Table_1-Unnamed_1
Genes (10): ACP3 ANG CHIT1 F10 GSK3B KDR MMP12 PAH PPARA SULT2A1

Column: 41598_2025_Article_32856.nxml-Table_1-Unnamed_2
Genes (10): ADAM17 AR CTSD F2 GSR KIF11 MMP13 PARP1 PRKACA THRB

Column: 41598_2025_Article_32856.nxml-Table_1-Unnamed_3
Genes (10): ADH1C CA2 CYP19A1 FABP4 GSTA1 LCK MMP8 PDE4B PTPN1 TTR

Column: 41598_2025_Article_32856.nxml-Table_1-Unnamed_4
Genes (10): ADH5 CASP3 DCK FABP5 GSTP1 LTA4H MTHFD1 PDE4D PTPN11 WAS

Column: 41598_2025_Article_32856.nxml-Table_1-Unnamed_5
Genes (9): ADK CCNA2 DPP4 FGFR1 HDAC8 MAPK1 NOS3 PDPK1 RORA

Column: 41598_2025_Article_32856.nxml-Table_1-Unnamed_6
Genes (9): AKR1B1 CDK2 EGFR FKBP1A HSD11B1 MAPK10 NQO1 PGR RXRA

Column: 41598_2025_Article_32856.nxml-Table_1-Unnamed_7
Genes (9): AKR1C1 CDK5R1 EPHB4 FNTA HSD17B1 MAPK14 NQO2 PIK3CG SEC14L2

Column: 41598_2025_Article_32856.nxml-Table_1-Unnamed_8
Genes (9): AKR1C3 CDK6 ESR1 GBA1 HSPA8 MAPK8 NR1H2 PIM1 SHBG

Column: 41598_2025_Article_32856.nxml-Table_1-Unnamed_9
Genes (9): ALB CFD ESR2 GC IGF1R MET NR1H4 PLA2G10 SRC

Column: 41598_2025_32856_MOESM1_ESM.pdf-0-Unnamed_0
Genes (14): ALB AR CASP3 CYP19A1 DPP4 EGFR ESR1 NR1H2 NR3C2 PARP1 PPARA PTPN1 SHBG SRC
